Paper: PMC6361611
Source: Rummagene, which extracts columns of genes from supplementary tables. Genes are given as human symbols even where the study used another organism, and not in the table's order.

Column: CAS-110-771-s002.docx-0-Antibody
Caption: Click here for additional data file
Genes (6): AFP, KRT19, NPC1L1, PCNA, PECAM1, VEGFA
